Paper: PMC4855719
Gene lists read by software from the paper's tables and supplementary files (Rummagene). Names were converted to human gene symbols, whatever the organism studied; row order is not kept.

Column: 13601_2016_105_MOESM1_ESM.doc-2-Candidate_gene
Genes (33): ACTL9, ADA, ADAD1, BCL6, CARD11, CCDC80, CDK2, CLEC16A, DCLRE1C, DOCK8, EMSY, FLG, FOXA1, FOXP3, GATA3, GLB1, GSDMA, GSDMB, HLA-A, HLA-B, HLA-DQB1, IKZF4, IL13, IL18R1, IL2, IL2RB, IL33, IL33R, IL6R, LPP, LRRC32, MICA, MYC

Column: 13601_2016_105_MOESM1_ESM.doc-2-Candidate_gene_1
Genes (29): NFATC2, NLRP10, ORMDL3, OVOL1, PFDN4, PGM3, PLCG2, PLCL1, PRR5L, PTGER4, PYHIN1, RAG1, RAG2, RANBP6, RORA, SLC25A46, SMAD3, STAT3, STAT6, TLR1, TLR10, TLR6, TSLP, TXLNA, USP38, WAS, ZBTB10, ZNF365, ZNF652

Column: 13601_2016_105_MOESM1_ESM.doc-4-Combined
Genes (46): ADSL, ALAD, ARHGAP23, ARL10, B4GALNT2, BCLAF1, CHAT, CNNM2, CNRIP1, COL1A1, DHX58, DNM1, EFNA2, EFR3B, EIF4E2, ELAPOR2, EPN3, EXTL3, GALNS, GSS, HOXC6, HSBP1, HTR2A, JPH4, LDLRAP1, LYZL4, MLST8, NNMT, NR1H3, OR5M8, PDLIM7, PRB4, RNASEH2A, RTN4RL2, SCIN, SLC25A38, TATDN3, TBL2, TLE5, TP53INP2, TWIST2, WNT10A, ZNF281, ZNF366, ZNFX1, ZZEF1

Column: 13601_2016_105_MOESM1_ESM.doc-5-Girls
Genes (45): ACTR3C, AHNAK, ARAF, ASCL5, C2CD4A, CACNA1B, CPAP, CTDNEP1, DOT1L, DPP6, EIF3J, EIF4E2, FUBP1, GABPB2, GALR1, HTR2A, MICAL3, MTM1, NEXN, NUMB, OLFML1, OR5M8, OSBP2, PIAS2, PIGO, PRXL2A, PSMA7, PWP2, SCARF2, SDCBP2, SLC71A1, ST14, STOX2, TMEM121, TRAPPC10, TWIST2, TXNRD1, USF2, UTS2R, WBP2, ZC3H14, ZNF175, ZNF366, ZNF474, ZXDB

Column: 13601_2016_105_MOESM1_ESM.doc-6-Boys
Genes (43): A4GALT, ACHE, ARHGAP22, BTNL8, BTNL9, CHL1, COX6B2, COX6C, DHX58, DNAJC21, DNM1, DZIP1L, ELAPOR2, FAM20C, GIPC2, HOXC6, HSPA4, KCNA4, MAP7D3, MEOX1, MYO10, NAV3, NMNAT3, ONECUT2, OR1N1, OR5T1, P3H1, POLD4, PRB4, PRDM5, RTN4R, SMG5, TATDN3, TEPSIN, THAP3, TMEM184C, TPRA1, TRADD, USP7, WNT10A, ZNF281, ZNF559, ZPR1

Column: 13601_2016_Article_105.nxml--Gene
Caption: are presented in Table 2. None of individual probes reached genome wide significance. Table **3**  Selection of most significant differential methylated regions found in >1 group with delta >0.01OR5M8ZNF281KIAA1324LEIF4E2HTR2AZNF366DHX58PRB4DNM1WNT10A
Genes (10): DHX58, DNM1, EIF4E2, ELAPOR2, HTR2A, OR5M8, PRB4, WNT10A, ZNF281, ZNF366
